Paper: PMC7876309
Gene lists read by software from the paper's tables and supplementary files (Rummagene). Names were converted to human gene symbols, whatever the organism studied; row order is not kept.

Column: fimmu-11-599648.nxml--Antibody
Caption: different panels. Details of the antibodies used in this study has been given in **Table 1**  Details of the antibodies used in this studyCD3CD4CXCR5CXCR3CCR4CCR6CCR10PD-1ICOSCD19CD24CD27CD38CD69CD138IgDIL-27RαBLIMP-1IL-4IL-17AIL-21IL-22IL-27p28IL-27EBI3IFN-γ
Genes (17): CD4, IL4, CXCR3, CD24, SDC1, CCR4, CD38, CCR10, CXCR5, IL22, CD19, CCR6, IL17A, ICOS, CD27, PRDM1, CD69
